Paper: PMC10901847
Gene lists read by software from the paper's tables and supplementary files (Rummagene). Names were converted to human gene symbols, whatever the organism studied; row order is not kept.

Column: main.nxml-Table_2-Gene
Genes (6): IFIH1, IFITM3, IFNAR2, OAS1, OAS3, TYK2
